Paper: PMC9296070 (part 15 of 21)
Source: Rummagene, which extracts columns of genes from supplementary tables. Genes are given as human symbols even where the study used another organism, and not in the table's order.

Column: cd-21-0291_supplementary_table_1_suppst1.xlsx-BrMET058-2-SYMBOL
Caption: Click here for additional data file
Genes (1062): ZNF135, OR9A4, RIPOR3, ITGA11, FAM234B, ARHGEF9, CD300LG, ADGRG1, PRR12, CFP, ENTPD7, TTBK1, KCNJ14, USP25, CBX8, GAREM2, BORA, OTUD7A, BRWD3, MECP2, NME8, FLG, MXRA5, SERPINC1, MYO7B, COL6A6, RFX6, MTERF1, ATP10D, NLE1, AJAP1, SIGLEC7, NEB, GP2, GRIN2A, BTBD2, ST6GALNAC3, CDH18, AHI1, CEP250, XPO4, MTHFSD, LONRF3, BOD1L1, OR51L1, SPRY1, USF3, CRY2, ZNF615, ASTN1, KIF15, CNTNAP2, ROBO1, MTOR, MTHFD1L, KRT33A, FAM131B, PRSS12, GAGE2E, PRR36, GNAO1, TRO, METRN, MPP2, ADAMTS10, PARP2, OR10J5, ZNF740, OPA3, RSF1, LAMA5, NAF1, PTPRC, LILRA2, TMC6, ZNF430, ARSF, SV2A, KRT25, PPP1R13L, HSPA13, RP1L1, AGA, E2F4, OR6P1, TRPM4, ITGA2, WRNIP1, DELE1, REG3A, FBXL13, ARHGDIG, LANCL3, REM1, GALNT13, TCL1A, SCEL, BNIPL, EIF4G3, CCDC110, TRIM50, UPP1, MOS, OR2T1, HSP90AA1, TOPAZ1, PDZRN4, PAX4, SIGLEC10, FMNL1, MFSD12, MYH1, CD109, RNF187, GOLGA8M, OR10H4, POLA1, GRIA1, CHI3L1, STOML3, TBC1D25, FHL2, DHX37, ITGA10, UTS2B, ARHGEF6, JPH3, TRAK1, ARMCX2, NHSL2, OR6K3, TIAM2, CSMD1, MTHFD1, OR2W3, STXBP6, PCDH11X, FBXL20, BBS5, PHPT1, GATA1, SMARCA2, P3H2, CUX2, FBL, TBX15, MYL10, PRLHR, COL21A1, RHPN1, TMBIM6, MBTPS2, LRP2, CASP14, CDH4, SAMD9L, CXCL10, CNOT6, PHF8, IL36RN, RADX, PTPRN2, VPS8, CEP85L, OAS1, NACC2, KRAS, TUSC3, GTF2H4, TRIM56, ATP13A2, ANK1, SLC38A12, GLI1, AXIN1, ZNF300, ZNF26, DET1, DOCK6, CPNE8, EIF4E1B, GASK1B, DUSP9, HAS3, OR1D2, STXBP5L, EPHA7, CDH3, MPPED1, ENOX2, MCF2L, LAMB4, SULT4A1, L3HYPDH, LACTBL1, RADIL, ZNF560, DDX60L, HS3ST2, MASP1, DYNC2I1, UBE3C, MLNR, MID2, NEDD8, ADGRA1, NMNAT1, TRMT1L, OR11H12, POU3F1, RIMS1, HDAC6, FANCI, CRMP1, KANK3, CUX1, RSPH3, NRG1, CNBD1, DOCK2, PDLIM3, NRDC, HHLA2, ALK, EGFR, NPY2R, CR2, GRM3, LILRA5, CCNT2, TDRD5, POLR3B, HBE1, MBNL2, PCDH7, DDX39A, DDR2, NINL, OLFM2, COL22A1, SAXO6, ATRX, OR10Z1, MAP7D2, RGS7, MMP26, SZT2, POSTN, ZHX2, SEMA5A, TBC1D4, MVB12A, MMP21, ASMTL, ZNF106, PMFBP1, NR1H2, UBR5, MUC4, SMTNL2, NKRF, SLC15A1, WNT5B, LRTM3, SERPINA12, SERPINA1, SRPX2, GUCY1A2, STON2, CRB1, SACK1B, PCLO, LIMK2, TRMT61B, RTN1, PCDHB12, CD47, GRIK3, MYO1F, FAT4, CCDC198, ADAM33, TSLP, SEZ6, NLGN3, NTRK3, LIMS1, ZIC4, MTSS2, KLK10, WDFY1, GFOD1, ADGRG7, RYR1, ZNF10, PCDH9, IGF2R, RLN3, NOS2, TBX21, GAS2L3, TSNARE1, COL6A2, OGDHL, CACNA1E, GPC3, SYT10, SYT4, AURKC, BOLL, NRXN3, PTPN3, MAGEB6, KRTAP26-1, SEL1L2, MIGA2, FANK1, CBLL2, VPS13D, HTR2C, FOXC2, SLC39A11, POLI, HLA-DOA, CEACAM18, DCUN1D4, PFKFB1, MAP1B, CPA5, AMOTL2, CPLANE2, PABPN1, SEPTIN8, NLRP7, NSL1, ETV3L, TRPM7, SYT11, NRXN1, RNF212, FHL5, HOXB13, PHKA2, BRINP3, CCL13, PTPRZ1, FRY, PTPN5, BBX, BNIP2, DPEP1, RRP1B, TESC, NFASC, OR8U1, SYNE2, CBLN1, CSAG3, DHX9, LRRCC1, IGF2BP1, CFAP44, CORIN, ZC3H12C, SMO, XKRX, MPPED2, ARHGAP35, DKK2, TRPM5, GPR108, ABHD17C, PLAUR, DNAH5, NAV3, MRPS24, CDH20, NUBP1, WDR47, LMO7, SEPTIN6, ZC3HAV1L, MROH5, CHST3, SPIN1, DPPA4, TENM3, CYP4F3, TMPRSS5, ATM, GPR153, PCDHB13, MRGPRX1, DOCK7, PEX11B, APAF1, ATG9B, STAB1, IL36G, RP1, UNC80, INPP4B, ANKRD31, RPS9, TSKU, ARSH, MEPCE, H2BC5, SNTG1, TCF4, RGSL1, MMEL1, ORC5, ASAP3, EYS, KIAA0319, PAFAH1B3, ZNF841, SRCIN1, TNPO2, CASP2, SYCP2L, MAPKAPK3, CRAT, GATA3, TMEM259, TGIF2LX, EED, DPY19L1, TRIL, COL4A6, JCAD, CCN5, OPTC, ITGA8, IARS1, ZNF862, CXADR, TRPC4, DYNC1I1, CSH2, ZNF736, ZNF585A, NTRK2, DTNB, TXLNG, PCDHB1, GRIN2C, EFHD1, OR2G3, SMC1B, SYN2, SLITRK1, BICDL1, ADAMTSL4, FOSL2, HSP90B1, C3orf70, PKP3, CIROZ, RYR2, HIGD2A, ZNF800, ZER1, ZMYM3, CDS2, GLG1, DSTYK, CNTRL, WDR24, NR2E1, PLA2G1B, EPHA6, PABIR3, RAB28, ADGRV1, TNRC6A, FBN3, BMPR2, TMEM11, ZNF716, CACNA1B, UXS1, TIMM8A, TP53, TLR7, BDH2, MTMR8, STKLD1, KRTAP19-6, ADCY1, PIP5K1C, CD9, SOX3, TAFA5, KIAA1210, ASXL3, RGS3, TCIRG1, DAAM2, RPH3A, CACNA1S, TMEM132C, SCRN2, SIGLEC8, SLC4A10, OR2B11, EXD2, CDH17, CEP120, NLGN1, ADGRL3, HSD3B2, PLG, GDF10, IL17REL, IGSF9, LAP3, KCNQ4, MAML2, KRTAP9-1, LAIR1, CAP2, ZNF778, VWA5B2, ACSS3, DYNC1I2, KCNK9, TMEM74, FEZ2, LRRC32, USP51, SYT14, TTC24, ESR1, HOXB2, HCN1, CD177, PZP, MCM3AP, EXOC3L4, LAMP2, PEX5, C8orf48, NCOR2, BLTP1, MAP3K7, CLDN19, SAMD9, NECTIN1, KCNT2, RBM47, WDR75, CCDC184, CNTNAP5, OR8I2, F13A1, MAST3, KRTAP10-2, PLCD3, LMTK2, MYL7, KREMEN1, CRISPLD1, SMARCA5, ZNF479, CFH, TTC22, CREBRF, NUP58, SH3PXD2B, GJA5, ASIC2, TSC2, MACC1, ZP2, VAV1, ST18, GCGR, THBS2, FKBP9, SLU7, CCDC166, LEFTY1, LRBA, CTTNBP2, PKD2, AFF2, EVC2, CDH26, NANOG, PLP2, HMGCS2, UNC79, SHANK1, ZNF157, USH2A, NPHP4, ZBTB11, HOXB7, ABCA10, CYP11B2, AP2B1, ADGRL2, SLC26A7, CD5L, WSCD2, RUBCN, ATP2B1, FAM13B, GRID2, HTR1B, KCNJ10, PLA2G4A, WNK3, AOC1, ATRNL1, DNAH9, AADACL2, TRHDE, RAPGEF1, CSPG4, PCDHA9, PEX5L, GRIK1, ZNF331, RBM46, SERPINA5, ERICH3, NLGN4X, KIF13B, TULP3, RPS24, MYC, TM6SF2, ANKLE2, IGF2, ARID4A, SLC26A8, CYP3A5, CAMK2D, KLHL13, STAC, HK3, TMEM178B, CNGA2, SF3A2, CD207, CFAP299, R3HDM1, ZBTB18, UGT2A3, SLITRK2, APEX2, HOXA3, PCDHGA2, ALDH4A1, BEND5, UNC5D, AEBP2, GABRA3, POLR1A, TFE3, GARIN6, INSC, NXNL1, BCL11A, GPR143, MARCHF7, SCN5A, GLA, TAS2R38, GPR174, OR4B1, CPS1, OR6B3, IFT140, MTMR12, THADA, SKOR2, TEX261, NLRP12, KLHL34, CCDC62, CNGA3, EXOC4, AKAP12, COL12A1, TAAR1, GRWD1, ZMIZ1, TRPM2, PCDH19, DIP2A, PCDHA10, NETO1, SPEG, MTUS1, EDEM3, PRUNE2, RAG1, IMMP2L, DCST2, CDC5L, FAM168B, TECTA, CD33, GPR148, TP73, SEC14L5, CHD7, IRX1, ART1, TIAM1, STK36, H2BC3, PPFIA4, PRAMEF15, ZNF804B, PAPPA2, TPM1, NOS3, ACTRT1, RASL11B, ANKRD26, XIRP2, KCNH7, PTPRB, FREM3, PRMT3, CCDC86, ZNF528, MYH13, CELA3B, KDR, KCNH5, NLRP4, ST3GAL1, SAMM50, HERC6, PDE5A, TMEM184B, PLXNA3, CAPRIN2, LYST, PRUNE1, KIFAP3, LHFPL5, DNAH7, IGFBP4, KIF1A, PCSK1N, NUCB1, DCHS2, SYT5, EIF4G1, SPATC1, CLSPN, TXNRD1, CPNE5, RELN, TIGD4, FNDC7, RHOBTB3, ZCCHC14, SCN11A, ATP8B3, UQCRFS1, TMTC1, MBD4, MUC16, SGCA, LHX5, NR4A3, DACH2, TSPAN12, PDZK1, HEPH, PTPRN, SPTA1, CRLF1, PCDH8, SPEN, CHD4, ADAR, TJP3, TFR2, ZAN, CACNA1F, CHRND, KCNH6, DENND3, MYF5, CA2, TSHZ3, PIK3C2G, CHP1, RXFP2, COL9A2, SMARCA4, DLX6, SCN2A, LRFN2, LAMB2, PRTG, VCAN, TBCC, MAP3K19, CDK5RAP1, SDK2, ZFR2, FOXL1, HUWE1, ZC3H4, PDE4D, UTP14C, XPNPEP2, INPP5A, TMEM164, MYO18A, DPAGT1, GFRA3, LUC7L, KRT37, LY75, KIAA1549L, DMXL1, GDA, NR0B1, SBF1, GPT, GALNTL6, NCR2, DPY19L3, CPXCR1, AP1M2, BMP5, RNASE11, EIF3A, PTGER3, FAM47A, VWA5B1, RB1, CPE, MMP23B, L1CAM, TSPYL2, ERN1, PIGR, MARCHF1, TAF1L, CACNA2D1, SPATS1, THOC2, ADRA1A, ATP2B3, STEEP1, OBSCN, AMER1, TTN, IL27, RBBP8NL, ZNF677, DCDC1, MTMR4, WDR36, DPYD, KLK14, ABLIM3, KCNG1, FBXL7, HMG20A, EP400, RAB3C, KCNAB2, REG1A, LRRFIP1, TTC29, CLTCL1, FNDC1, GBP6, CENPK, NEXMIF, KCNA10, UTP20, MTUS2, MAMLD1, IZUMO1, DGKK, SPAG11B, ZMYM1, KMT2D, KIAA0753, CS, SH3TC2, OR2J3, FASTKD3, HMCN2, EMILIN1, GRIK2, NBR1, CD163, EFCAB14, ZNF136, CHM, PIGM, ATG4A, COLEC11, ZNF8, MAGEB18, RABGAP1L, ZNF160, GPRIN3, GRM8, CERCAM, GAD2, NOA1, SLC16A14, KIF2B, ATP13A5, UGT2B4, UCHL3, CDK11A, G6PC1, MAP3K10, CFAP298, BCL11B, ADGRB2, C5orf47, FZD8, SHISA7, SOWAHD, ATXN2, DMD, GAB3, USP36, FHOD3, ADGRB1, INTS1, SOAT2, FOXH1, VSIG8, OR5P2, UBR2, DST, GCN1, TAS2R39, C12orf60, MED12, PXDNL, OR8K3, MUC7, DLG3, NT5C2, MUC19, CHST2, SETBP1, OVCH1, TTI2, FMNL3, FSIP2, ZNF536, CAMTA2, ZC3H12B, KIF13A, MYO18B, AGO1, KIAA2012, PTPN18, RBM24, KHDRBS1, DISP3, MAGEC1, FBXO45, HTR1E, ANKRD49, TMEM132D, SP110, ADAMTS16, B3GALT5, CLDN14, CSF1R, LRRC66, DIS3, PARP10, KIF4A, RNF213, SPEF2, TEX2, BET1L, ZPR1, CCL7, HAAO, PCDHAC2, RPGRIP1L, PAX2, CHD8, PTGR2, HGF, EPHB4, TRPV5, UTP23, TDRD9, MORC1, COIL, LGMN, SEC62, GRK1, MED14, FAM78B, MCMDC2, CXCR5, EYA4, FBXO40, OR2T34, SLC15A3, DLGAP5, ANTXRL, SNRNP40, CTAGE1, ZNF470, VPS53, TBX2, KCNJ4, MAGEE1, SNTG2, ZNF667, TSPAN32, ZFC3H1, PDE1C, CLIP2, ACOX3, COLEC12, IQCJ-SCHIP1, CD1B, COL6A3, ZFP57, TRPS1, IMPG1, PPP2R5A, P2RY8, CELF6, SYNPO, ZNF71, PRKAG2, AICDA, LAMC1, SCN4A, IBA57, CATSPER2, NR4A2, ATP1B4, ALX3, DPRX, NPFF, PHKA1, NAA15, ADGRG6, POLQ, CFAP92, OR52I2, NMBR

Column: cd-21-0291_supplementary_table_1_suppst1.xlsx-BrMET058-2-HGNC_ID
Caption: Click here for additional data file
Genes (1060): CEACAM18, MTOR, WDR36, TIAM1, TPM1, TM6SF2, PRMT3, SEL1L2, ANKRD31, ZNF106, MVB12A, KCNH5, OPTC, CCN5, FSIP2, TMEM11, TRPC4, FEZ2, ADGRB1, UTS2B, BOD1L1, TSPAN12, HBE1, TSC2, SIGLEC8, LUC7L, CPLANE2, DIS3, ASTN1, ADAMTS16, TRPV5, CTAGE1, RGS7, SDK2, RPS24, LILRA2, NR1H2, TAAR1, MTSS2, TAF1L, RBBP8NL, CR2, THOC2, AHI1, RNF187, ARSF, CFP, NLRP12, R3HDM1, SERPINA12, AXIN1, ITGA10, LILRA5, SMARCA2, MYF5, PLG, CFAP298, PLAUR, NTRK2, UPP1, FBL, DCHS2, DPYD, NEB, ZNF300, FNDC7, FNDC1, HMCN2, NECTIN1, SYNPO, NRXN3, MTHFD1L, HMG20A, TTC29, AMOTL2, TXLNG, KCNA10, ADGRG7, EGFR, CXCR5, GLA, BDH2, CYP3A5, ADAMTS10, C8orf48, TMEM164, STKLD1, LHX5, NOA1, TAS2R38, STXBP6, RADIL, GATA3, KIF2B, KIAA0753, DMXL1, TSKU, GALNT13, LY75, MXRA5, MTMR4, FASTKD3, CHST2, XKRX, USP51, P2RY8, ZNF736, LAMC1, CSAG3, MYO18B, ACOX3, TSNARE1, GRIN2C, NANOG, KCNH6, CHD7, BNIP2, FAM78B, TRIM56, TMEM74, PCDHGA2, CD1B, CELF6, SOAT2, PRAMEF15, OLFM2, LACTBL1, AMER1, WDR47, RPGRIP1L, EIF4E1B, OPA3, HIGD2A, INTS1, MBTPS2, GFRA3, RBM46, NRXN1, EDEM3, PTPN3, PHKA1, EXOC3L4, CRB1, RBM24, MAP3K19, RGS3, PABPN1, NTRK3, EPHA6, GAREM2, NUBP1, ATP1B4, USF3, MED12, CYP11B2, DPAGT1, PHF8, KIF13B, HAS3, CHD8, PTPRC, USP25, LMO7, LRRFIP1, OR2T34, CNTNAP2, KLHL34, ADGRV1, TRIM50, PTPN5, AEBP2, UXS1, OR10J5, DMD, PHKA2, CD9, PARP10, ATM, LYST, PDE1C, SP110, RP1, BORA, MPPED2, PRUNE1, SEC62, ZNF479, SCN2A, HOXA3, HMGCS2, NLGN1, PFKFB1, EIF4G3, LRTM3, MCMDC2, RB1, OR2B11, PTPRN2, HTR2C, ATP13A5, CNTNAP5, ZNF800, OR6K3, PTGER3, NSL1, OR2J3, UGT2A3, TSLP, DCST2, NME8, DOCK2, ARHGDIG, SKOR2, TEX2, ARID4A, OR10H4, INSC, UTP23, ZNF536, LGMN, SEC14L5, CRISPLD1, PIK3C2G, SAMM50, FHOD3, ZBTB11, SMTNL2, MAGEC1, KRTAP9-1, MTMR12, IL27, ZMIZ1, TRPM7, DNAH5, ADRA1A, KRTAP19-6, SLC26A7, DCUN1D4, PDE5A, TRHDE, VPS13D, TIMM8A, HK3, FOXL1, SLC16A14, DDR2, HSPA13, SYNE2, KHDRBS1, CHM, PLA2G4A, CAMK2D, ZNF135, SLC39A11, NKRF, MORC1, CCDC198, UNC79, TXNRD1, MED14, PCDHA9, FBN3, SPEG, SEZ6, CD33, KLK14, RPH3A, SLC38A12, PRLHR, WNT5B, RP1L1, COLEC11, OR52I2, AGA, MCF2L, SLC4A10, CHP1, CDS2, GBP6, UTP14C, ZBTB18, COL6A2, FBXO40, ARSH, LIMS1, TBC1D25, MYH1, FHL2, ADCY1, TMEM132D, ZNF778, CACNA2D1, ZNF740, ZC3HAV1L, RUBCN, FZD8, OR8K3, CCNT2, EFCAB14, EPHA7, OTUD7A, CFAP92, CRMP1, GRIK2, DELE1, CCDC86, ERICH3, NR2E1, OR51L1, DNAH9, GLI1, ZMYM3, SACK1B, MAST3, CLIP2, CCL7, RBM47, AP2B1, IGF2BP1, GJA5, OR10Z1, ABCA10, TBX2, EYS, RABGAP1L, KIAA0319, DET1, OVCH1, H2BC5, CSF1R, FOXH1, STON2, SERPINA1, TBCC, TCF4, RNASE11, CORIN, MARCHF7, NBR1, CDH26, VWA5B2, MECP2, SMARCA5, IFT140, MUC4, PAPPA2, NMNAT1, POLI, TLR7, AFF2, NINL, ZFC3H1, HS3ST2, TGIF2LX, EMILIN1, CNTRL, DHX9, COL22A1, NRG1, RLN3, ZNF470, IMPG1, TTN, ESR1, EVC2, ARHGEF6, KANK3, CAMTA2, GRM3, ZFP57, PPP2R5A, EIF3A, CPNE8, ITGA2, PCDHB1, ZC3H12C, GTF2H4, ZNF430, NEDD8, TRPS1, KIAA1210, CELA3B, MASP1, PIGM, ARHGEF9, ZHX2, SNRNP40, AGO1, ZNF615, SAXO6, FAT4, NOS2, CCDC166, CPXCR1, AKAP12, TP53, DNAH7, SYT14, NR0B1, MRGPRX1, PCDHAC2, L3HYPDH, DGKK, OAS1, TSHZ3, SH3PXD2B, SERPINC1, HUWE1, PZP, TENM3, DACH2, SIGLEC7, BMP5, PMFBP1, F13A1, CDH20, WRNIP1, ZNF677, HSD3B2, GATA1, MTERF1, CFAP44, FBXL13, GP2, OR8U1, VWA5B1, JCAD, USP36, TBX21, ACSS3, DAAM2, PKP3, IARS1, VPS53, BET1L, ANTXRL, RSPH3, MAP1B, ADGRL3, GPR148, MAPKAPK3, KLK10, PCSK1N, KIF4A, ATP8B3, LEFTY1, KIFAP3, KCNG1, SYCP2L, MYL10, LRRC66, HCN1, UNC5D, BRINP3, PTPN18, OR1D2, MBNL2, ART1, HLA-DOA, MROH5, CUX1, CAPRIN2, KIAA2012, OR2T1, REG3A, SGCA, ZP2, BNIPL, CRY2, PTPRB, CAP2, SF3A2, THADA, PRSS12, IL36RN, ZNF667, CCDC110, MARCHF1, GOLGA8M, ZNF804B, GFOD1, TIAM2, ZMYM1, GPR143, DPY19L3, KRTAP10-2, RHPN1, SNTG1, VAV1, KCNAB2, RXFP2, PDZRN4, NMBR, ZC3H4, LAMP2, MYO1F, CACNA1E, GRIA1, ST6GALNAC3, OR8I2, FKBP9, WNK3, PAFAH1B3, CNOT6, PIP5K1C, CPA5, EIF4G1, CDH18, TEX261, MPP2, EP400, CXCL10, DOCK6, SLC26A8, ATP2B3, EXOC4, ERN1, IZUMO1, SERPINA5, SYT5, HTR1E, KLHL13, CD163, USH2A, ASIC2, CPNE5, TP73, ZNF862, XPO4, COIL, IGFBP4, CNGA3, TMEM132C, SRCIN1, UNC80, PAX2, ACTRT1, SAMD9L, SLITRK1, MEPCE, ADAM33, C12orf60, KRT25, IGF2R, NETO1, TRAK1, DENND3, PABIR3, CRAT, STK36, LRP2, OR11H12, ZNF585A, SEPTIN6, RFX6, CEP250, TMEM184B, CEP120, ABLIM3, MUC19, HEPH, LAMA5, ZPR1, GRIK3, MAML2, HAAO, UTP20, STXBP5L, COLEC12, ADAR, KCNJ4, PTPRN, PHPT1, REM1, LRFN2, CSPG4, REG1A, CBX8, ZFR2, CHRND, MYC, CD300LG, KCNT2, ETV3L, EED, MAGEB6, CLDN19, EFHD1, TRO, ST18, MACC1, HHLA2, TBX15, ATRX, G6PC1, RTN1, MTUS2, TJP3, SPRY1, IMMP2L, FOSL2, FANK1, ADAMTSL4, GRIN2A, ABHD17C, NXNL1, PIGR, ARHGAP35, VCAN, KRAS, L1CAM, GDA, CBLL2, TNPO2, IL36G, TRIL, PRR36, MMP23B, MRPS24, IRX1, FHL5, DYNC1I2, GPC3, WDR75, CHST3, IGSF9, ATP10D, ADGRG1, ZNF841, INPP4B, IGF2, ASAP3, PCDH11X, ST3GAL1, NLGN4X, RAG1, CATSPER2, CSMD1, DKK2, HTR1B, GRID2, SYT11, PEX11B, CYP4F3, TOPAZ1, SULT4A1, PTGR2, CFAP299, DTNB, PEX5, LONRF3, TRMT1L, HSP90AA1, SH3TC2, CD207, RELN, PLCD3, ZCCHC14, PCDHB13, TSPAN32, MAGEE1, MAGEB18, MMEL1, SCRN2, DLG3, PLP2, ORC5, TFR2, SMO, TTI2, NRDC, LHFPL5, MFSD12, TCL1A, DIP2A, TMBIM6, TCIRG1, JPH3, COL6A3, OR6B3, MCM3AP, ZNF716, XIRP2, MOS, VSIG8, CPE, FRY, FAM168B, CNBD1, ASXL3, SLC15A3, ZNF26, FANCI, CENPK, MLNR, MIGA2, AP1M2, FAM13B, SPEN, DISP3, GCN1, TIGD4, NPFF, RIPOR3, SCN5A, NLGN3, NFASC, COL21A1, FOXC2, ZNF71, GPR174, FAM47A, TBC1D4, OGDHL, CBLN1, ANKRD26, TAFA5, SLITRK2, RASL11B, DST, DHX37, POSTN, TRMT61B, RSF1, IL17REL, SAMD9, TMEM178B, XPNPEP2, SCEL, FAM234B, GAS2L3, KDR, WSCD2, BCL11A, CFH, ASMTL, LAMB4, CHI3L1, CACNA1S, NUCB1, OR2G3, EYA4, KIF15, ROBO1, RYR1, ADGRA1, CASP2, MAP3K10, RADX, MAP7D2, RRP1B, ATP13A2, PPFIA4, PARP2, TFE3, ZNF560, KCNQ4, DPEP1, CDC5L, TRPM2, TUSC3, DOCK7, TSPYL2, PCDHA10, OBSCN, CA2, CIROZ, GALNTL6, HOXB13, NAV3, ANKRD49, LRRCC1, ATRNL1, OR2W3, KMT2D, ZNF8, ZNF528, DLGAP5, PXDNL, GDF10, CD177, HOXB2, NACC2, EXD2, IQCJ-SCHIP1, LRRC32, NPHP4, COL12A1, ADGRG6, HERC6, MTHFSD, DSTYK, NR4A3, DYNC1I1, HSP90B1, LIMK2, NLRP4, SCN11A, H2BC3, CD47, SOWAHD, NAA15, UBR5, VPS8, CD5L, CCDC184, SZT2, CCL13, NHSL2, CDK11A, PKD2, STAB1, PLA2G1B, PDE4D, LMTK2, NEXMIF, CLSPN, SEMA5A, FLG, CDH17, MYO7B, KRT37, PDLIM3, CLDN14, ZNF136, CRLF1, RGSL1, UCHL3, UBR2, TMEM259, ZAN, DYNC2I1, ANK1, OR4B1, HGF, OR9A4, ADGRB2, MYL7, NCR2, DDX39A, MAP3K7, PCDH9, DCDC1, E2F4, NR4A2, CDH3, GCGR, IBA57, C5orf47, BOLL, GABRA3, LAMB2, RIMS1, OR6P1, METRN, ZC3H12B, BEND5, TTC22, P3H2, ALK, PRR12, SPIN1, TRPM4, BMPR2, PCLO, PTPRZ1, THBS2, NT5C2, SHISA7, SYT4, POLQ, SBF1, TDRD9, TULP3, TMPRSS5, ZER1, PCDH7, SCN4A, GASK1B, RYR2, C3orf70, TMC6, CACNA1F, CASP14, CNGA2, LANCL3, COL4A6, GAGE2E, LRBA, SYT10, KIAA1549L, PAX4, PRTG, DPRX, CHD4, ITGA8, SETBP1, GAD2, PLXNA3, CDK5RAP1, KRTAP26-1, MPPED1, TECTA, LAIR1, KCNK9, CDH4, B3GALT5, FMNL1, TRPM5, COL9A2, RPS9, GRM8, PCDH8, GAB3, BTBD2, SYN2, AADACL2, BRWD3, NAF1, HDAC6, FBXO45, SLC15A1, FAM131B, COL6A6, ALDH4A1, CSH2, HOXB7, FBXL20, POU3F1, TDRD5, NOS3, BBX, GARIN6, ALX3, KCNJ10, ENTPD7, PPP1R13L, PCDH19, MMP21, BBS5, SV2A, INPP5A, FMNL3, GPT, ATXN2, TNRC6A, DLX6, NUP58, BLTP1, GRIK1, TTBK1, GUCY1A2, KCNJ14, CERCAM, EPHB4, CEP85L, ADGRL2, MUC16, SPEF2, PDZK1, CREBRF, DUSP9, NLE1, RAB28, MMP26, KIF1A, MUC7, NCOR2, KRT33A, RAB3C, DPY19L1, TESC, STOML3, CD109, LAP3, ZNF160, SMARCA4, RAPGEF1, BICDL1, GPR108, TMTC1, POLA1, GRWD1, SPAG11B, SIGLEC10, GRK1, SPATC1, CCDC62, ATG9B, DDX60L, AICDA, MTHFD1, TTC24, ZNF157, UQCRFS1, GNAO1, ZNF331, APAF1, PCDHB12, FREM3, CUX2, SHANK1, OR5P2, GLG1, ANKLE2, SLU7, PRUNE2, RHOBTB3, SOX3, SNTG2, ATG4A, MID2, WDR24, BCL11B, ATP2B1, POLR3B, GPR153, SRPX2, STEEP1, STAC, ITGA11, UGT2B4, KIF13A, NPY2R, CACNA1B, AJAP1, MYH13, MTUS1, FBXL7, POLR1A, AURKC, CTTNBP2, MBD4, GPRIN3, KCNH7, NLRP7, PRKAG2, UBE3C, APEX2, ENOX2, AOC1, ARMCX2, SMC1B, WDFY1, SPTA1, CXADR, MTMR8, ZNF10, SEPTIN8, DPPA4, RNF213, KREMEN1, CS, CPS1, RNF212, PEX5L, TAS2R39, MAMLD1, ZIC4, CLTCL1

Column: cd-21-0291_supplementary_table_1_suppst1.xlsx-BrMET058-4-SYMBOL
Caption: Click here for additional data file
Genes (1059): GARIN6, ADGRG1, KRT25, CYP3A5, SEPTIN6, RIPOR3, NPY2R, ALK, CENPK, STAB1, DNAH7, SERPINC1, CHI3L1, NRXN3, AP1M2, FREM3, PRAMEF15, FOSL2, EVC2, INPP5A, DST, SULT4A1, ARHGEF6, GUCY1A2, EDEM3, MBD4, DCHS2, CLSPN, IGF2R, SCEL, MTHFD1, NLE1, GPR143, GAB3, KIF2B, HDAC6, CLTCL1, CASP14, ATP2B3, KIAA2012, L1CAM, RGS7, HHLA2, CHD4, ZNF300, DCUN1D4, SLC38A12, AADACL2, SEC62, MXRA5, EXOC4, GOLGA6L22, SMARCA5, OR5P2, MUC19, AICDA, CCDC184, IL36RN, SPEF2, CEP250, MYL10, MTHFSD, DISP3, KCNH5, PCDHA10, STXBP6, SYT4, DLG3, TSPAN12, KLK14, MTUS2, ZNF135, AURKC, SCN2A, MVB12A, COL6A3, ATG4A, ADGRL3, TXNRD1, RAB28, MEPCE, ASMTL, STK36, MTSS2, NR4A2, TRIL, GRIK2, REG1A, RLN3, FEZ2, ZNF841, RUBCN, CIROZ, HAAO, SEPTIN8, GRIN2C, MMP21, HCN1, GJA5, SLC15A3, ENOX2, CACNA1E, PTPN3, CA2, ACOX3, PLXNA3, MCMDC2, RB1, SHANK1, PDLIM3, RGSL1, TM6SF2, MAMLD1, C3orf70, MYO7B, SAXO6, NUCB1, RAPGEF2, FAM13B, TRIM50, SYNPO, PRSS12, TFE3, PHF8, CCDC110, BOD1L1, GRK1, RSPH3, OPTC, GATA1, KLK10, TBX15, ZNF479, FAM78B, MRGPRX1, HGF, CD1B, DOCK6, EIF3A, GREB1, RNASE11, TP53, NME8, TRPM7, MTMR8, PARP2, PHPT1, CSH2, B3GALT5, TMEM132D, SAMD9L, CDC5L, MAP3K7, PTGR2, MROH5, OR2T1, GRID2, TFR2, ZNF560, ZNF71, WDR75, ADCY1, BET1L, GAS2L3, CRY2, GALNTL6, PPFIA4, BMPR2, ZNF136, VSIG8, CAPRIN2, ZBTB11, GAGE2E, WDR36, UPP1, ZNF160, FOXH1, CSAG3, PABPN1, PTPN18, BDH2, ADAR, MTMR12, OR2J3, GAREM2, CDH26, CLDN19, USP25, FAM168B, CD300LG, GTF2H4, DUSP9, NT5C2, LRRC32, MAP7D2, AEBP2, C8orf48, PKP3, SLC26A8, ZMYM1, KRTAP26-1, EMILIN1, PLAUR, TRAK1, SYT5, HSP90AA1, POLR3B, TBC1D4, TMEM11, GRIA1, THBS2, FNDC1, TRIM56, KCNK9, ZAN, KRAS, CDH17, NAF1, MTMR4, TIAM2, FNDC7, CBLL2, CDS2, TESC, ZNF615, COL6A2, TRMT1L, MYL7, CACNA2D1, OR1D2, CSPG4, DHX37, UBR5, DPRX, NOS2, SLC4A10, LIMK2, PKD2, OR6B3, GDF10, ADGRB2, TAS2R39, PLP2, PRKAG2, OR52I2, KIAA1549L, XKRX, CHST2, CRMP1, RPS9, ATP13A2, UTP20, GOLGA8M, CUX1, ORC5, CHP1, CYP11B2, SRCIN1, OR6P1, DNAH5, ADAMTSL4, P3H2, SPEG, FAT4, RABGAP1L, FAM47A, EPHB4, GPT, HOXA3, GFRA3, NBR1, IZUMO1, FHL2, LRFN2, LAIR1, FOXC2, ENTPD7, SNRNP40, EIF4E1B, HK3, MRPS24, ANK1, LIMS1, COIL, H2BC5, DAAM2, ZHX2, TBX21, PAFAH1B3, TMEM178B, CAMK2D, TMEM164, CPXCR1, ST6GALNAC3, DENND3, NLGN1, PDE4D, PRR36, SAMM50, NMBR, KIF13A, ATM, JPH3, MORC1, CNOT6, EP400, FASTKD3, ST3GAL1, CD9, TBX2, PARP10, TIGD4, OR4B1, MPPED1, SLU7, ZMYM3, GRIK1, LRBA, PRMT3, COLEC11, NEB, TTC29, PCDHGA2, MOS, PPP2R5A, NECTIN1, ARHGAP35, TLR7, NUP58, HERC6, CAP2, ATXN2, AP2B1, PRLHR, NEDD8, MAGEB6, TIAM1, MARCHF7, UTS2B, PCDH11X, ALX3, ZPR1, DPY19L3, THOC2, RBM46, GLI1, ZFC3H1, REM1, PABIR3, DCST2, NOA1, USP51, SACK1B, ITGA8, ERICH3, MAGEE1, WDR47, GABRA3, FANK1, PZP, VPS8, TAS2R38, GPR153, HTR1E, ABCA10, OGDHL, GATA3, LAMA5, BRWD3, PCDH9, CD109, KIFAP3, SCN5A, KCNG1, GPRIN3, CBLN1, RPH3A, PCDHB1, OR8K3, HEPH, ZP2, MUC4, OR10H4, PCDHA9, USP36, GALNT13, DNAH9, TEX2, MAGEC1, MYO18B, POLR1A, TEX261, USF3, ABHD17C, NPHP4, ADGRV1, ZNF528, GPC3, CS, HTR2C, SIGLEC8, IL36G, KRT33A, GRM3, ADAMTS10, IMMP2L, GPR174, DCDC1, CEP120, CNGA2, FOXL1, INSC, BTBD2, PTPRB, ZNF106, GPR148, AKAP12, CXCL10, FZD8, DOCK7, COL4A6, DLX6, MID2, ALDH4A1, TSPAN32, IFT140, DPPA4, LACTBL1, CXADR, ARSF, MUC7, WNT5B, MYO1F, CERCAM, POSTN, KLHL34, MAPKAPK3, TENM3, CLIP2, ZNF804B, ANTXRL, ZNF8, MAGEB18, SIGLEC7, NR2E1, CPA5, RFX6, PRTG, ZNF470, FMNL3, GRM8, PLA2G1B, DDR2, ATRX, EPHA6, APEX2, TSKU, MARCHF1, MYH1, LAMP2, UNC79, NINL, CNTNAP5, KIAA0319, PPP1R13L, FAM234B, ZBTB18, STON2, RYR1, XIRP2, LMTK2, IARS1, HLA-DOA, DKK2, CHM, CREBRF, AOC1, C5orf47, SBF1, MTUS1, DSTYK, AGO1, FKBP9, AMER1, SLITRK2, MED14, RPS24, SPTA1, KRTAP9-1, NR4A3, OTUD7A, SP110, DHX9, POLI, EIF4G1, XPO4, PTPRN2, TMTC1, TMEM132C, SLC16A14, MAST3, ST18, KCNT2, CFAP92, FBXO45, LILRA2, ZFR2, THADA, MMEL1, NTRK2, OR11H12, MAML2, PMFBP1, FLG, TRPM4, NR0B1, NRDC, BCL11A, RAG1, KCNJ14, C12orf60, SDK2, ZER1, LUC7L, NXNL1, ZNF331, ADGRL2, XPNPEP2, HUWE1, LILRA5, SMO, ADGRA1, CPNE5, LONRF3, NAA15, PHKA1, EXOC3L4, SYT14, RBM47, ASAP3, ACTRT1, ADGRG7, SEC14L5, NETO1, VPS53, KCNJ4, FBN3, STXBP5L, MPP2, F13A1, PCDHAC2, DYNC2I1, UTP23, CD177, CCN5, SEL1L2, KRTAP10-2, LRTM3, ZNF10, LRRFIP1, DYNC1I2, LGMN, KCNAB2, RADX, PLG, ADGRB1, CCDC198, MTHFD1L, SRPX2, UTP14C, ERN1, DACH2, TCL1A, EIF4G3, MAP3K19, BORA, ZNF740, COLEC12, NLRP4, NEXMIF, SOAT2, DET1, CNBD1, OBSCN, CLDN14, CFAP44, HOXB13, TTBK1, CCNT2, OR6K3, L3HYPDH, ANKRD49, COL6A6, UQCRFS1, SH3PXD2B, ATP10D, DPY19L1, ZNF677, EPHA7, TAFA5, MAGEC3, OR2W3, SERPINA5, CSF1R, STOML3, ADAM33, KIAA1210, SYT11, VAV1, ZNF430, DPEP1, TRO, TRPS1, ROBO1, EYA4, WDR24, RYR2, DIP2A, KHDRBS1, CDH20, DOCK2, MLNR, SMTNL2, PCDH19, DDX39A, RSF1, ZC3H12B, ZNF862, ATP13A5, FMNL1, CD207, ITGA11, SHISA7, ZIC4, RPGRIP1L, BBS5, OLFM2, TJP3, HS3ST2, RGS3, PTPN5, CCDC86, ZMIZ1, OR2B11, LEFTY1, ZFP57, SMC1B, TBC1D25, HOXB2, KREMEN1, SETBP1, PRUNE2, TRPM2, APAF1, DMXL1, CD47, CFH, IGF2BP1, DDX60L, ESR1, KIF4A, CSMD1, EYS, FANCI, ZNF778, KIAA0753, UNC5D, ANKRD26, SEMA5A, PRUNE1, KRT37, AJAP1, CBX8, ZNF800, E2F4, RIMS1, PCDHB12, WNK3, NCOR2, IMPG1, ZC3H12C, AFF2, SLC39A11, VPS13D, ADRA1A, IGSF9, NAV3, JCAD, TUSC3, PRR12, RHOBTB3, FBXL13, DTNB, FSIP2, TOPAZ1, SERPINA1, ARHGDIG, ASIC2, CORIN, OR10J5, LRRC66, HSP90B1, CDH4, ATG9B, ADAMTS16, ATP8B3, TSPYL2, CRB1, CRISPLD1, RNF212, PAX4, G6PC1, TMPRSS5, TSLP, EFHD1, PTPRN, IBA57, RP1L1, DGKK, PDE1C, MYF5, PCDHB13, WSCD2, RXFP2, ART1, UBR2, NLGN4X, MACC1, TULP3, FBXL7, MAP1B, IL17REL, CFAP299, MFSD12, EXD2, TCIRG1, TSHZ3, NKRF, TMEM74, CRLF1, CDH3, PCLO, SZT2, CTAGE1, MIGA2, TPM1, AMOTL2, PEX5, OAS1, GNAO1, ZNF716, NR1H2, MAP3K10, RADIL, DIS3, UXS1, CEP85L, LAP3, SCN4A, KIF1A, GASK1B, KCNJ10, FAM131B, GRWD1, MTOR, SOX3, RRP1B, WRNIP1, TRPM5, AGA, CD33, PIK3C2G, STEEP1, KDR, HBE1, BRINP3, PDZK1, POLA1, GLA, TMEM259, TBCC, BBX, SLITRK1, ASTN1, MYC, SPAG11B, CDK11A, SCRN2, POLQ, CHRND, LHX5, ARID4A, CNGA3, NFASC, ADGRG6, ZC3HAV1L, PDE5A, PLCD3, TP73, TSC2, TMC6, GP2, RAB3C, ASXL3, CUX2, H2BC3, PLA2G4A, TMEM184B, PFKFB1, ATP1B4, SERPINA12, ANKRD31, HTR1B, WDFY1, CR2, RAPGEF1, SLC6A15, SYT10, TNPO2, LRP2, PIGM, RELN, DELE1, PCDH7, PCDH8, MUC16, LMO7, CDH18, HMG20A, PXDNL, NOS3, NRXN1, SPRY1, ZNF26, HMGCS2, HIGD2A, ZNF157, INPP4B, PAX2, PTGER3, COL21A1, SYCP2L, SNTG1, RASL11B, SAMD9, NLRP7, UNC80, SKOR2, PTPRZ1, CNTRL, CFAP298, OVCH1, SLC26A7, MMP23B, UGT2B4, HOXB7, CASP2, PCDHA1, NUBP1, STAC, DPAGT1, ARMCX2, KLHL13, SH3TC2, NSL1, TXLNG, STKLD1, TSNARE1, MMP26, SV2A, BOLL, LANCL3, GRIN2A, ZNF536, KCNA10, BEND5, GCN1, CAMTA2, TGIF2LX, AXIN1, TDRD9, CHD8, PEX11B, RBBP8NL, KANK3, SF3A2, SNTG2, CD5L, OR2T34, BMP5, FHL5, SEZ6, NTRK3, LYST, PAPPA2, OR51L1, SCN11A, MBTPS2, TECTA, CTTNBP2, GCGR, IGF2, SPIN1, ZC3H4, LAMB4, KRTAP19-6, MCM3AP, DMD, PTPRC, CELA3B, TRPC4, ITGA2, NCR2, NHSL2, LHFPL5, HMCN2, GLG1, CYP4F3, IGFBP4, R3HDM1, ZNF667, ANKLE2, SMARCA4, ACSS3, CELF6, CHST3, CATSPER2, LAMB2, RP1, ZNF736, SYNE2, USH2A, SPEN, VWA5B2, OR8U1, CPS1, REG3A, ZNF585A, MECP2, KMT2D, SMARCA2, GAD2, BNIP2, LY75, SOWAHD, GDA, TRPV5, OR2G3, KCNQ4, FBXL20, CPE, SIGLEC10, OPA3, POU3F1, CEACAM18, TAF1L, KIF15, MYH13, SGCA, VCAN, CDK5RAP1, OR10Z1, PDZRN4, TTN, METRN, CXCR5, COL22A1, COL9A2, PCSK1N, NACC2, MED12, MYO18A, RHPN1, NANOG, NRG1, AHI1, CACNA1B, CD163, BNIPL, CACNA1F, CRAT, ITGA10, TTC22, MTERF1, DYNC1I1, PIP5K1C, EED, LAMC1, KCNH6, ABLIM3, NPFF, CHD7, HAS3, KCNH7, CPLANE2, PHKA2, UCHL3, TRMT61B, CCDC166, MPPED2, SPATS1, CCL7, PIGR, ATP2B1, RTN1, DRICH1, ETV3L, TDRD5, OR8I2, HSD3B2, ATRNL1, GRIK3, GBP6, CCL13, INTS1, CFP, P2RY8, SYN2, COL12A1, CNTNAP2, BICDL1, FRY, TIMM8A, KIF13B, TTI2, GFOD1, NLRP12, DLGAP5, ARSH, PEX5L, FBXO40, ZCCHC14, RBM24, TAAR1, RNF213, IL27, BCL11B, IRX1, DPYD, SLC15A1, ARHGEF9, LRRCC1, MBNL2, RNF187, MASP1, TMBIM6, CCDC62, BLTP1, UBE3C, OR9A4, MCF2L, FHOD3, EFCAB14, TRHDE, SPATC1, CACNA1S, NMNAT1, FBL, NLGN3
